Paper: PMC10935784
Source: Rummagene, which extracts columns of genes from supplementary tables. Genes are given as human symbols even where the study used another organism, and not in the table's order.

Column: 13287_2024_3692_MOESM1_ESM.docx-0-Supplementary_Table_S1_List_of_primers_for_gene_expression_analyses
Genes (22): HPRT1, GSTO1, MT-CO2, RPL19, SOD2, SLC51A, SLC10A2, CCL4, ABCC3, RPS5, SLC51B, CXCL10, CXCL1, CX3CL1, LOXL2, CSF2, TJP1, CXCL8, ABCC2, CDH1, ABCB1, CXCL2
